Paper: PMC11536435
Gene lists read by software from the paper's tables and supplementary files (Rummagene). Names were converted to human gene symbols, whatever the organism studied; row order is not kept.

Column: pr4c00471_si_001.pdf-0-Official_gene_symbol
Genes (22): ALDOC APOA1 CAT CKB CLSTN1 COL18A1 CSPG5 GFAP H4C1 ITIH4 MACF1 MMP2 PLG PRNP S100A9 SAA1 SERPINA1 SPARCL1 TF TPI1 TUBB YWHAG
